Paper: PMC10842760 (part 4 of 8)
Gene lists read by software from the paper's tables and supplementary files (Rummagene). Names were converted to human gene symbols, whatever the organism studied; row order is not kept.

Column: NIHMS1954806-supplement-2.xlsx-SE_nearest_genes-SUM102
Genes (586): A4GALT ABCC2 ABLIM3 ACBD6 ACSF2 ACTB ACTN4 ADAT2 ADGRL2 ADORA2B ADRB2 AHDC1 AHNAK AHNAK2 AK3 ALCAM ALDH3A2 ALDH3B1 ALDH7A1 ALS2CL ANKRD28 ANP32A ANP32B ANTXRL ANXA1 ANXA2 ANXA8L1 AP4E1 APBB2 ARAP3 ARF1 ARHGAP23 ARHGAP35 ARHGAP8 ARHGEF12 ARHGEF16 ARHGEF37 ARL4A ARL6IP5 ARL8B ARPC2 ARRDC2 ASAP1 ASAP2 ASB7 ATF1 ATG5 ATL3 ATP1A1 ATP2A2 ATP8B1 AVPI1 AZIN1 B3GNT5 BAG3 BAIAP2 BAZ1A BAZ2A BCAR1 BCAS4 BCKDHB BCL11B BCL6 BCL7A BEND3 BICD2 BICRA BIRC3 BMAL2 BNC1 BRI3 C1orf116 C6orf62 CAB39 CALHM6 CAMK2D CAPN1 CAPN2 CARHSP1 CASP8 CASZ1 CBX4 CCDC85C CCND1 CCND3 CD14 CD180 CD44 CD82 CDC42BPB CDC42EP4 CDC42SE2 CDCA4 CDCP1 CDH1 CDH13 CDH3 CDK1 CDK17 CDKN2C CEBPD CEL CFAP126 CGAS CITED4 CLIP4 CLMP CLTB CLXN CMIP CNBP CNIH3 CNOT12 CNOT6 COA7 COL8A1 COPS8 CORO1C CRKL CSNK1A1 CSNK1E CSTB CTBP2 CTNNBIP1 CTNND1 CTSB CTSC CXCL2 CXXC5 DAB2IP DDIT4 DENND2B DENND3 DENND4C DIDO1 DIP2B DMRT1 DNAAF2 DNAJB1 DNAJB6 DSG3 DSP DST DUSP1 DUSP22 DYRK1A E2F3 EDN1 EEF1A1 EFEMP1 EFNA5 EFNB1 EGFR EGLN1 EHF EID3 ELF2 ELF3 ELK3 ELOVL6 EMP1 ENAH EPAS1 EPHB4 ESYT2 ETS2 EVA1C EVC EXT1 EYA4 F11R FAAP20 FAM110A FAM222B FAM25C FANCL FAT1 FAT2 FBLIM1 FBLN1 FBRS FCGR2A FCHO2 FCRLB FEM1B FER FIGN FJX1 FLNB FLRT2 FNDC3B FOS FOXK2 FOXN2 FOXO1 FOXO3 FSCN1 FURIN GADD45A GADD45B GALNT2 GJB3 GLTP GM2A GNA13 GPCPD1 GPR137 GPR68 GPR87 GRHL2 GRHL3 GRINA GRK2 GSDME GSG1 GSK3B GSTP1 GTF2I GTF2IRD1 GUK1 H3-3A HDAC7 HDGF HERC3 HES1 HGFAC HINT1 HINT3 HIPK3 HIVEP2 HK2 HNRNPAB HNRNPF HNRNPUL1 HRH1 HROB HSD17B2 HSPB1 HYAL2 IDH2 IER5 IER5L IFFO2 IFNGR1 IFNGR2 IGF2BP2 IL20RA IL20RB IL4R INAVA IRAK2 ITGA6 ITGB1 ITGB4 ITM2B ITPRIPL2 IYD JCAD JUP KCTD1 KDM2A KDM6B KIAA0930 KIRREL1 KLF13 KLF5 KLF6 KLF9 KLHL2 KLHL21 KLHL38 KMT2D KRR1 KRT14 KRT78 KYNU LAD1 LAMB1 LAMC1 LAMC2 LAPTM5 LARP1 LASP1 LDLR LHFPL7 LIMA1 LIMK2 LITAF LMNA LRATD2 LRFN4 LRIG3 LRP5 LRRFIP1 LTBP2 LTBP3 LYST MACF1 MACROH2A1 MALL MAOA MAP2K1 MAP3K20 MAPKBP1 MARCKS MARVELD1 MAT2B MBD3 MBP MCC MCTP2 MEAK7 MED15 MEF2D MET MEX3C MFN2 MFSD2A MGAT1 MICALL1 MIDN MINK1 MKNK2 MMP28 MOB3A MORC3 MPRIP MPZL1 MPZL2 MRPL33 MRPS10 MSN MST1R MT2A MTF1 MTSS2 MYBL1 MYH9 MYO18A MYO1E MYOF N4BP1 NAA20 NAB1 NAMPT NAP1L4 NBN NBPF9 NCKAP1 NDRG1 NECTIN1 NEK6 NEK7 NFE2L1 NFIB NFKBIA NHLH2 NHSL3 NIBAN2 NIPAL3 NMNAT2 NNMT NOP53 NR2F6 NR3C1 NR4A2 NRCAM NRP1 NUFIP2 NUP50 P2RY2 PACSIN2 PANX1 PAQR7 PARP11 PCDH1 PDE4DIP PDE6A PDLIM1 PDLIM4 PDXK PDZK1IP1 PER2 PERP PFN3 PGAM1 PHF12 PHLDA1 PHYKPL PICALM PIK3R1 PIP5K1A PKP1 PKP2 PLA2G4E PLAAT2 PLAT PLEKHA2 PLEKHG3 PLEKHG5 PLK2 PLOD2 PLXNA2 PLXNB1 PLXNB2 POLI POMZP3 PPFIBP1 PPP1R15B PPTC7 PRKAB2 PRKAG2 PROSER2 PRPH PSTPIP2 PTBP1 PTP4A1 PTP4A2 PTPN13 PTPN14 PTPRG PTTG1IP PWWP2B PXN PYGB RAC1 RAD23B RAET1E RAPGEFL1 RARG RASSF5 RBMS2 RCOR3 RCSD1 RGS2 RHCG RIC1 RIN2 RIPK4 RIPOR2 RND3 RNF144B RNF213 RNF44 RNH1 RPS6KA1 RPTN RRM2 RUNX1 S100A10 S100A11 S100A2 S100A6 S100A9 SACK1C SAMSN1 SAT1 SCAND1 SDC1 SDC4 SEMA4B SERPINB5 SFN SH3RF2 SH3TC1 SHB SIPA1L3 SIRPB2 SKIDA1 SLC10A6 SLC25A5 SLC35F6 SLC37A2 SLC38A1 SLC38A4 SLC3A2 SLC47A2 SLC4A3 SMARCA2 SMARCD2 SMIM3 SNAI2 SNX24 SOX15 SOX4 SP1 SPATS2L SPIDR SPP2 SPSB1 SPTSSA SQOR SRRM2 SRSF5 STAT4 STK11 STK17A STK24 STN1 STOM SYN3 SYPL1 SYTL1 TACC2 TACR2 TACSTD2 TAF1B TANC1 TBC1D10A TBX18 TCEA1 TCF7L2 TEAD1 TENM2 TFAP2C TFCP2L1 TGFA TGFBI TGFBR2 THBD TJP2 TKT TMEM165 TMEM40 TMTC1 TNFAIP8 TNFRSF6B TNIP1 TNRC18 TPM4 TRAF3IP2 TRAF4 TRIM16 TRIM29 TRIM32 TRIM55 TRIO TRIOBP TRPS1 TSC22D3 TSPAN14 TTC39C TTLL11 TUBB6 U2AF2 UBALD1 UBAP1 UBE2D2 UPP1 USP31 VAPA VAV2 VAV3 VEGFA VEGFC VGLL4 VPS37B WBP4 WDFY2 WEE1 WNK1 WTAP WWC1 XDH YAP1 YBX3 YWHAZ ZBTB16 ZBTB2 ZBTB38 ZBTB7A ZBTB7B ZC3H12C ZDHHC7 ZFAND5 ZFHX3 ZFP36L1 ZNF462 ZNF552 ZNF608 ZNF655 ZNF750 ZNF770 ZNF860 ZNG1E ZSWIM4

Column: NIHMS1954806-supplement-2.xlsx-SE_nearest_genes-SUM159
Genes (498): A4GALT ABCC2 ABCC3 ABHD10 ABLIM3 ACBD5 ACTN4 ADAM17 ADAMTS6 ADAMTS9 ADAT2 AHNAK AHNAK2 AKIRIN2 AKR1B1 AKR1E2 ALDH3B1 AMN1 ANK3 ANKDD1A ANKRD28 ANKRD40 ANKRD50 ANKRD55 ANKS1B ANP32A ANP32B ANXA2 APBB2 AR ARHGAP11B ARHGAP18 ARHGAP23 ARHGAP35 ARHGEF10L ARHGEF2 ARID5B ARL4C ARL6IP5 ARMC5 ARSJ ASAP1 ASAP2 ASAP3 ASB1 ASB7 ATN1 AVPI1 AZIN1 B3GNT5 BAG3 BAIAP2 BATF BCHE BCL6 BCOR BEND6 BIN1 BIRC3 BMF BRD4 C14orf132 C1orf105 C6orf62 CADM2 CALM2 CAMK2D CAMKK1 CAPN2 CAPRIN1 CASP8 CAVIN1 CBLN2 CCND1 CCND3 CD180 CD28 CDC42EP4 CDCA4 CDCP1 CDH11 CDH13 CDH18 CDH19 CDK13 CDKN2C CEBPD CEP295NL CERS2 CHD3 CITED2 CLEC14A CLEC3B CLIC5 CLIP4 CLMP CMKLR1 CNBP CNOT12 COBL COL16A1 COL5A2 COLGALT1 COLGALT2 CORO2B CPED1 CREB3L1 CSNK1E CTAGE1 CTDSP2 CTSB CUBN CUEDC1 CXCL13 CXCL2 CYP26B1 DDIT4 DDX3X DEPP1 DGKB DIXDC1 DMD DNAH5 DOCK11 DPYSL2 DST DUSP1 DUSP14 DUSP23 DUSP5 DYNC1H1 EBF1 ECPAS EDEM1 EDN2 EEF1A1 EGFR EHF EID3 ELK3 EMP3 EN1 ENAH ENPP2 EPAS1 EPC2 EREG ETS2 ETV1 F2RL1 FAAP20 FAM156B FAM50B FAM9C FAT1 FBLN1 FCGR2A FEM1B FGD4 FIGN FJX1 FMNL1 FOXO1 FOXO3 FOXQ1 FSCN1 FTH1 FTL FURIN GADD45A GADD45B GALNT15 GBE1 GCNT2 GOLPH3 GSE1 GSG1 GSK3B GTF2I GTF2IRD1 GYPC H1-2 H4C8 HACL1 HAPSTR1 HDAC7 HDGF HES1 HIF3A HIPK2 HIVEP1 HIVEP2 HMOX1 HNRNPF HPCAL1 HS3ST3A1 HSPB1 IER5 IER5L IGF2BP2 IGFBP1 IGSF23 IL15RA IL1R1 IL1RAP IL20RB IL6R INSC IP6K3 IRX1 IRX2 ITGA2 ITGA5 ITGB4 ITPRIPL2 JCAD JUP KDM5C KDM6B KIRREL1 KITLG KLF4 KLF6 KLF9 KLHL2 KLHL29 KRT8 LARP1 LDLR LDLRAD3 LGALS3 LHFPL7 LMNA LRFN4 LRRC27 LRRTM3 LTBP4 LYST LZTS2 MAGIX MALL MAML3 MAOA MDGA2 MED9 MEF2A MEF2D MET MGST1 MIDN MKNK2 MLIP MMP2 MMUT MPRIP MRPS22 MRPS27 MSI2 MSN MSR1 MT2A MTSS2 MUSK MYBL1 MYH9 MYO1E MYOF MYOZ2 MYOZ3 NAA20 NAALADL2 NBPF9 NCF1 NCOA7 NEDD4 NEK6 NFE2L1 NFIC NFKBIA NIBAN2 NLRC5 NNMT NPTX2 NPY2R NR2F6 NR3C1 NR4A2 NREP NRP1 NSMAF NSUN3 NUFIP1 NUFIP2 OPTC P3H2 PACSIN2 PBDC1 PCDH17 PCSK1 PDCD1LG2 PDE4DIP PDGFC PECAM1 PHF3 PHLDA1 PHOX2B PIK3CG PIK3R1 PIP5K1A PITPNM2 PKIA PLAT PLCXD3 PLEKHA2 PLPP1 PLSCR1 PLXNA1 PMP22 PNMA2 PNRC1 POSTN POU3F4 PPARG PPCDC PPFIBP1 PPP1R15A PPP1R15B PPP1R9B PRDM2 PRDM8 PREP PRKAR1A PRKCA PSAP PTCD2 PTK2 PTPN14 PTPRM PTPRR PXN PYGB RAB11FIP3 RAC1 RANBP2 RAPGEF2 RASA3 RCC2 REEP3 RHOB RNF180 RNF187 RNF213 RNF43 RNLS ROS1 RPGR RPL22L1 RPS23 RPS9 RTN4 RUNX1 RUNX1T1 S100A11 S100A2 S100A6 SACK1C SATB2 SCARA5 SCOC SCRN1 SDC4 SECTM1 SELENOP SERP2 SERPINH1 SH2B3 SH3BGRL3 SH3BP2 SH3KBP1 SH3TC1 SKI SKIDA1 SLC25A37 SLC35F6 SLC38A4 SLC3A2 SLC6A6 SLC7A11 SLC9A1 SLFN5 SLITRK2 SMARCD2 SMIM3 SNTB2 SOCS5 SORBS2 SORT1 SOST SOX4 SOX5 SP100 SPANXN1 SPC24 SPIDR SQOR SQSTM1 SRPX SSBP2 STAC2 STAG1 STAMBPL1 STC2 STK11 STN1 STPG4 SULT1B1 SUPT3H SUSD2 TBX18 TBX3 TCEA1 TCF7L2 TEAD1 TECRL TENM2 TFPI TGFBI TGFBR2 TGFBR3 THRA TIPE3 TK2 TKT TMC1 TMEM114 TMEM156 TMPRSS15 TMTC1 TMTC3 TNFRSF6B TNPO1 TNRC18 TOB2 TPD52L1 TPM1 TPM4 TRAF3IP2 TRIB1 TRIM16 TRIM25 TRIM47 TRIM8 TRIO TRIOBP TRPC4 TSC22D2 TSC22D3 TSHZ1 TXN2 TXNDC2 TXNIP UGT2B7 UPP1 UQCRHL USP3 USP9X UST VAPA VEGFA VEZF1 WBP4 WDR13 WDR72 WDR74 WEE1 WIPF1 WTAP XBP1 XPO1 YAP1 ZBTB16 ZBTB17 ZBTB2 ZBTB38 ZBTB7A ZBTB7B ZCCHC2 ZCCHC24 ZDHHC7 ZFAND5 ZFHX3 ZFP36L1 ZNF366 ZNF395 ZNF532 ZNF804A ZP3 ZSWIM6

Column: NIHMS1954806-supplement-2.xlsx-SE_nearest_genes-SUM185
Genes (400): ABHD12 ACP6 ACSS1 ACTB ACTN4 ADGRG1 ADORA2A ADRM1 AGR2 AGR3 AHDC1 AHNAK AHNAK2 AJM1 AKT1 ALDH3B2 AMZ1 ANK3 ANKRD30A ANKRD35 ANKRD46 ANP32A ANXA2 AQP3 AR ARHGEF16 ARID5B ARL4C ASCC2 ATF4 ATN1 ATP6V1C2 BAIAP2 BANK1 BAZ2A BCAR1 BCL6 BCOR BICRA BIK BMF BRD3 C15orf62 C17orf58 C6orf132 CACNG4 CAMKK1 CAP1 CAPN9 CAPS CARD9 CAST CASZ1 CCDC125 CCDC85C CCDC88C CCND1 CD164 CDC42EP4 CDH1 CDH5 CELSR1 CELSR2 CGN CHAC1 CHD4 CHD6 CHKA CLDN14 CLDN7 CNNM4 CNOT12 COMP CPTP CRABP2 CRACR2A CREB3L1 CSNK1A1 CSNK1E CTDSP2 CTNND1 CTSB CUEDC1 CXXC5 CYB561 DDIT4 DEGS2 DHRS2 DIP2B DLK1 DNAJB1 DOP1B DUSP1 DUSP4 DUSP6 DYNC2I2 EFCC1 EFNA3 EHF ELF3 EMP2 ENTPD2 EPAS1 EPB41L1 EPB41L4A EPB41L4B EPHB4 ERBB3 ERMP1 ETV4 FAM110A FAM151B FAM174B FAT1 FBLIM1 FBP1 FBXW12 FGFR3 FHDC1 FHIT FLNB FRAT2 FSCN1 FZD4 GABRP GADD45B GADD45G GAL3ST2 GATAD2A GGCT GLI3 GPR137 GPR68 GPT2 GRHL2 GSE1 GTF2IRD1 H3-3A HDAC7 HDGF HES1 HK2 HNRNPF HSD11B2 HSP90AA1 HSPB1 ICOSLG IDH2 IER5 IER5L IGDCC3 IGSF9B IL17REL IP6K3 IQGAP2 IRAG1 IRS1 IRX3 ITGB4 JUP KAT6B KDM4B KDM6B KIAA0232 KIF5B KLF10 KLF4 KLF9 KLHDC2 KRT18 KRT78 KRT8 LAD1 LAGE3 LDB1 LDLRAP1 LENG1 LGALS3 LHFPL2 LIMCH1 LITAF LMNA LMO3 LMO4 LMX1B LRATD2 LRCH4 LRP5 LRTM2 LSM3 LTBP2 LYVE1 LZTS2 MAP1B MARK2 MBL2 MBLAC1 MBNL2 MCF2L MDFI MEF2D METRNL MFSD2A MICALL2 MIDN MKNK2 MMP15 MPHOSPH6 MST1R MYH9 MYO5C MYOF NADK NAGK NANS NAPA NCOR2 NECTIN4 NEURL3 NFATC4 NFKBIA NHSL3 NIBAN2 NOL4L NPAS2 NR2F6 NT5DC2 NUAK1 NVL OTOR P2RY2 P2RY6 PACSIN2 PADI2 PAK4 PAPSS2 PARVB PBX1 PCDH1 PDE7A PDGFB PEX10 PFN3 PGCKA1 PIP PIP5K1C PITPNM2 PLA2G6 PLAC9 PLEKHG3 PLXNB1 PLXNB2 PLXND1 PPFIBP1 PPFIBP2 PPIF PPP4C PPP5C PRKCD PRLR PRMT2IP PRPF18 PRRC2B PRSS8 PTCH1 PTGIS PTK6 PTPA PWWP2B PXDC1 PXDN PXN RAB20 RAB35 RABL6 RAD23B RAP1GAP RAPGEF5 RHOB RHOH RIN2 RNF213 RNF223 RNH1 RPLP1 RTN4 S100A10 S100A11 S1PR3 SCIMP SDC1 SDC4 SEMA4C SET SH2D4A SH3BP1 SH3GL1 SH3TC1 SHB SIDT1 SIM2 SIPA1L3 SLBP SLC11A2 SLC13A2 SLC16A6 SLC1A4 SLC25A29 SLC29A3 SLC2A9 SLC30A2 SLC35E1 SLC37A1 SLC38A1 SLC3A2 SLC5A1 SLC7A8 SLC9A1 SLC9A8 SMARCD2 SMIM1 SMPD3 SOX13 SOX4 SP1 SPDEF SPNS2 SPRED2 SPTBN2 SQSTM1 SRCIN1 SREBF2 SRM SSBP2 SSH3 ST3GAL1 ST6GALNAC2 ST8SIA6 STC2 STEAP1B STK11 SUSD6 SYPL1 TACC3 TACR2 TBC1D10A TBX4 TC2N TCF7L2 TCIM TCIRG1 TFAP2C TJP3 TKT TLE3 TMC1 TMEM132A TMEM268 TMEM63C TMEM8B TNFRSF6B TNNT3 TNR TNRC18 TNS3 TRAF4 TRAF6 TRIB1 TRIL TRIM14 TRIM16 TRIM3 TRIM62 TRIOBP TRMU TRPS1 TSPAN1 TSPAN14 TSPAN15 TXN2 VASN VAV2 VIPR1 VPS37C VWF WNK2 WNT7B XBP1 ZBTB5 ZBTB7B ZFHX3 ZFP36L1 ZFTA ZFYVE21 ZNF341 ZNF444 ZNF552 ZNF703 ZNF750 ZNRF1

Column: NIHMS1954806-supplement-2.xlsx-SE_nearest_genes-SUM229
Genes (277): ABCA4 ABCC3 ACOT6 ACTN4 ACTR6 ADCY5 ADORA1 AHNAK ANKRD30B ANP32A ARHGAP35 ARHGAP40 ARHGAP8 ASB7 ASCC2 ATXN2 AZIN1 BARX2 BAZ2A BCAS4 BCOR BHLHE41 C14orf132 C1QTNF6 C6orf132 CABLES1 CACNG4 CAMK2N1 CCND1 CD180 CD46 CDH1 CEACAM3 CELSR1 CHD3 CHKA CITED4 CLEC2D CRABP2 CTBP2 CTIF CTNND1 CUEDC1 CXXC5 DAG1 DDB2 DDIT4 DENND2D DLX4 DNAJB1 DOP1B DSTN DUSP16 DUSP4 DUSP6 EFNA5 EHF ELF3 EMP2 EPAS1 EPB41L1 ERBB2 ERMP1 ETFA FAM110A FAM110C FAM174B FBLN1 FBXO32 FEM1B FHL2 FLNB FYCO1 GADD45B GAN GCNT3 GLUL GOLM1 GOLPH3 GPRC5C GRB14 GREB1L GRHL2 GRK2 GSE1 GTF2IRD1 HDGF HES1 HILPDA HK2 HNRNPF HSPB1 IER5 IER5L INHBB IP6K3 IQSEC1 IRX2 JARID2 JUP KCNK17 KDM6B KLF10 KLF12 KLF9 KRT18 KRT8 LASP1 LGALS3 LIF LIPH LMNA LRATD2 LRP5 LRRC3C LSM3 LYZL1 LYZL2 MAGI3 MARK2 MDM4 MED15 MEF2D MIDN MKNK2 MPEG1 MPRIP MREG MRPS10 MYBL1 MYEOV MYO18A MYOF N4BP3 NAB2 NANS NBPF9 NENF NFKBIA NHSL3 NIBAN2 NNMT NR2F6 NT5C2 OPN1LW P2RY2 PAK4 PAX7 PBX1 PDE4DIP PDGFB PER2 PHF12 PHF20 PIK3C2B PIP5K1A PKD1L2 PLAAT2 PLAAT4 PLEKHA6 PLEKHF2 PLXNB2 PPIF PPIL2 PPP1R15B PPP1R3D PPP4C PRELP PRSS27 PRSS8 PTGES3 PTK6 PUDP PWWP2B PXDN PXN RAB11FIP1 RAC1 RAD51B RANBP9 RAPGEFL1 RBM47 RBX1 RCAN1 RCC2 RHOB RHPN2 RIIAD1 RIN2 RLF RNF19A RNF223 RUMY4 RUNX1 S100A10 S100A11 S100A9 SCRN1 SDC4 SEMA4B SERHL2 SH3GL1 SIPA1L3 SLC19A1 SLC35D4 SLC38A1 SLC44A2 SLC9A7 SMARCD2 SMARCE1 SMN1 SORL1 SOX13 SOX4 SP3 SPDEF SPINK4 SPMIP3 SPNS2 SRCIN1 ST8SIA6 STK11 STMND1 SUSD2 SYCP2 SYDE2 TACR2 TACSTD2 TBC1D10A TBC1D30 TCP11 TFAP2C TINCR TJP3 TLE6 TM4SF18 TMEM268 TMEM45B TMEM86A TNRC18 TP53INP2 TPD52L2 TPM4 TRAF4 TRIM55 TRIM62 TRPS1 TSC22D2 TSC22D3 TSEN2 TSPAN1 TSPAN14 TTI1 TXN2 UPK3A USP3 USP9X VDAC1 VEZF1 VPS26C VPS37C VSTM2L WEE1 WWC1 XBP1 ZBTB7A ZBTB7B ZCCHC2 ZFP36L1 ZMYND11 ZNF341 ZNF350 ZNF552 ZNF703 ZNF704 ZNF750 ZNF98

Column: NIHMS1954806-supplement-2.xlsx-Top_20_variable_meth_SEs-gene
Genes (627): A2M A4GALT ABCC3 ABHD11 ABLIM2 ABTB3 ACKR3 ACTBL2 ACTR3C ACVR1 ADAM12 ADAMTS12 ADAMTS9 ADAMTSL1 ADCY5 ADGRF1 ADGRF3 ADGRL2 ADH7 ADRA2C ADRB2 ADTRP AGTR1 AJAP1 AK3 AKNAD1 AKR1B1 ALDH3A1 ALOX15B AMELX ANGPT1 ANK3 ANKFN1 ANKRD30A ANKRD30B ANO2 AQP3 ARAP3 ARB2A ARHGAP40 ARHGAP8 ARHGEF16 ARL14 ARL14EP ARL4A ARPC1B ARTN ASAP1 ASAP2 ASB18 ASCL2 ATP2B2 AUH AVEN BBS12 BCAP29 BCHE BCL2L14 BET1 BIRC3 BLK BMAL1 BMERB1 BMP10 BMP4 BMPER BNC1 BTBD16 C10orf67 C11orf91 C12orf56 C1orf105 C5orf46 C8orf48 CACNG4 CADM2 CALB1 CALD1 CALHM6 CAMTA1 CAPS CAST CAVIN2 CAVIN3 CCDC185 CCDC71L CCDC91 CCL2 CCL28 CCN4 CCNDBP1 CD28 CD40 CDC50B CDC6 CDH13 CDH18 CDH22 CDH5 CDH6 CDKAL1 CDKN2A CEACAM3 CEL CEMIP2 CFAP184 CGAS CILK1 CLDN7 CLINT1 CLIP4 CLPSL1 CLXN CMKLR1 CMTM3 CNNM4 CNPY1 COBL COL11A1 COL14A1 COL1A2 COL23A1 COL26A1 COL5A2 COL9A3 COPG1 CORO2B CP CPEB3 CPQ CRACR2A CSNK1A1L CTLA4 CTSH CUL2 CUL4B CUX2 CXCL1 CXCL13 CXCL2 CYP26B1 CYP27C1 CYRIA CYTH1 DAGLA DAW1 DAZL DBH DCAF5 DCBLD2 DENND2A DENND2B DERA DGKB DKK4 DLK1 DLX5 DMRT1 DNAH5 DSC3 DUSP22 DUSP4 EBF1 ECHDC3 ECT2L EDDM3A EDIL3 EDN2 EFNA2 EFR3A EID1 ELAVL1 ELF4 ELF5 EML1 EMX2 EN1 EOLA2 EPAS1 EPB41L4A EPSTI1 EREG ESRP2 ESRRG ETV1 EVC EYA4 FAM163B FAM9C FAT1 FBN1 FEZF2 FGF19 FGF3 FGFBP1 FGFR1 FGFR2 FGFR3 FGL2 FHIT FJX1 FLNA FLRT2 FMN2 FMO1 FOXC1 FOXK1 FOXQ1 FRMD4A FRMD5 FRZB FTH1 FZD10 GABRE GABRP GADD45A GALNT17 GALNT3 GALNT5 GAN GARIN4 GAS7 GCNT2 GDA GDNF GJA1 GJC1 GJC3 GLIS3 GNA15 GPC1 GPC6 GPRIN3 GPX1 GREM2 GRHL2 GRHL3 GRID1 GRIK4 GSAP GTF2IRD2B GUCY1A1 GUCY2F GYPC H2AC16 H2AC7 H2BC13 H2BC3 H2BC5 H3C6 H3C7 H3C8 H4C5 HAO1 HAPLN1 HGFAC HIF3A HIVEP3 HLCS HNF4G HOXA1 HOXA11 HOXA6 HOXA7 HOXB6 HPCAL1 HRH1 HS3ST3A1 HSD17B2 HTR1B HUWE1 ICOSLG IFIT2 IFNGR2 IGF2BP3 IGFBP1 IGFBP3 IGSF9B IL12A IL18 IL20RB INPP4B INSC IRAK1 IRAK1BP1 IRX1 IRX2 IRX4 ISL1 ITGA11 ITGB6 ITGBL1 IYD JARID2 KCNE4 KCNK17 KCNMA1 KCNQ1 KDR KIAA1549 KIF13A KIF26B KIT KLF10 KLF2 KLF4 KLF5 KLF9 KLHL15 KLHL29 KMT5A KRT6A KRTAP4-7 LAMC2 LDAH LDLRAD3 LDLRAD4 LGALS3 LGMN LMX1A LONRF3 LRRC1 LRRC32 LRRC7 LRTM1 MAB21L1 MAFB MAMLD1 MAP1B MAP3K13 MARCKS MCC MCF2L MCTP2 ME3 MGMT MGST2 MID1 MID1IP1 MLIP MMP2 MMP20 MPZL2 MROH2B MROH5 MROH9 MRPS30 MSR1 MST1R MTCL1 MTMR1 MUC5B MYL9 MYO9B MYOCD MYT1 NARS2 NCKAP5 NEDD4 NEDD4L NEGR1 NEK9 NEURL3 NFATC1 NFIB NFIC NHLH2 NID1 NIPAL4 NKD1 NPTX2 NR2F2 NR3C1 NREP NSMCE2 NSMCE3 NT5E NTSR1 NWD1 NYAP1 ODAD2 ONECUT3 OPRK1 OXTR PAK6 PALM PALM2AKAP2 PANK4 PAPPA PCBP3 PCDH17 PCDHB5 PDCD1 PDCD1LG2 PDCD6IP PDE10A PDE1C PDE5A PDHX PDLIM4 PDP1 PEF1 PHF3 PHLDA1 PI16 PIK3C2G PIK3R1 PIP PKD1L2 PKIA PKP1 PLAAT3 PLCXD3 PLEKHG7 PLIN2 PLPP1 PLXDC2 PNRC1 POSTN PPARG PPARGC1A PPM1H PPP5C PRDM11 PRDM2 PREP PRICKLE2 PRKAR1A PRMT2IP PROM1 PRPF18 PRR16 PRR5L PRRC2C PRSS1 PSG11 PSG2 PSG5 PSTPIP2 PTK6 PTP4A3 PTPRB PTPRC PTPRJ PTPRK PTPRM PTPRR PUM3 RAB38 RAB3C RAB8B RAD51B RANBP2 RANBP3L RAPGEF2 RAPGEFL1 RASA4B RBM47 RCCD1 RERG RFC3 RFX8 RGMB RGS4 RHOD RIC3 RIIAD1 RIN2 RIPOR2 RLF RNASEH1 RND3 RNF144B RNF180 ROPN1 ROPN1B ROS1 RPGR RPL22L1 RPTN RREB1 RUBCN RUNX1T1 RUSC2 RYBP S100A6 S1PR3 SAMSN1 SAT1 SBK3 SCGB3A1 SCRN1 SELENOP SEMA3A SERHL2 SERINC5 SERPINB1 SH2B2 SH2D4A SHISA9 SHOC1 SHROOM2 SIDT1 SIM1 SIM2 SIRPB1 SIRPD SKAP2 SLC10A6 SLC16A7 SLC19A1 SLC28A1 SLC38A1 SLC44A1 SLC5A1 SLC7A8 SLIT2 SMARCA2 SMOC2 SMPD3 SMS SMYD3 SOX15 SOX17 SOX2 SOX5 SPINT2 SPOCK2 SPRY1 SPTSSA SSPN ST6GALNAC5 ST8SIA6 STAG2 STEAP4 STK32C STK38L STMN2 STMND1 STRN4 SULF1 SULT4A1 SYCP2 SYK TAB3 TACC3 TACSTD2 TANC1 TASOR2 TBL1XR1 TBX18 TBX3 TCF4 TCIM TENM2 TFAP2B TGFB3 TGFBR2 TGM2 TH THBD THY1 TIMP2 TIPARP TLX1 TM4SF19 TMC1 TMCC3 TMEM144 TMEM163 TMEM217 TMEM40 TMEM8B TMTC1 TMTC3 TNFRSF10D TNNT3 TNR TOR3A TRHDE TRIB1 TRIL TRPC4 TRPS1 TSHZ2 TSHZ3 TTC39C TTI1 TTLL11 TUBB6 TWIST1 TWIST2 TXNRD1 UNC13D UNC5C UNC93A UTP6 VAMP3 VANGL1 VAPA VAV3 VCAN VEGFC WASHC5 WDR75 WFDC3 WFS1 WNK2 WNT5A WWC2 XCR1 XKR3 ZBED2 ZBTB16 ZC3H18 ZFHX4 ZHX3 ZNF114 ZNF350 ZNF423 ZNF462 ZNF568 ZNF655 ZNF703 ZNF710 ZNF804A ZZZ3

Column: NIHMS1954806-supplement-4.xlsx-hms_cluster_1_2vs1_1_de_lfc0_ge-gene_symbol
Genes (89): ACER2 ADAMTS19 ADGRF1 AIM2 AJM1 AK8 ALDH3A1 AMN C12orf56 C3 C3orf70 CALB1 CALB2 CD180 CD74 CDA CLIP3 CTHRC1 CTNNA2 DDIT4 DLL4 DLX4 DMBT1 ENPP3 FOXO1 GDA GGH GP1BB GRM4 GYG2 HES7 HOXC6 ICAM5 IFI27 IFITM1 IGFLR1 IGSF9B IL33 KCNJ4 KCNQ4 KIF3B KMO KYNU LGR6 LRRIQ4 MINDY3 MOGAT2 MSLN MYO3A NEU4 NLRP5 NTNG1 PBX3 PCSK9 PDPN PNCK PNMT PNPLA7 POU4F1 PTCHD4 PTPRN2 RET RETREG1 RIMKLA RYR2 S100A1 SCYL2 SEMA4F SKAP1 SLC1A3 SLC2A3 SLC4A8 SLC7A7 SLITRK5 SRARP SYT1 TAS1R3 TBC1D20 TBX18 TFPI2 THOC6 TNNC1 TRIM62 TRMT9B TSC22D3 VWA5B2 WFS1 ZNF560 ZRANB1

Column: NIHMS1954806-supplement-4.xlsx-hms_cluster_2_2vs2_1_de_lfc0_ge-gene_symbol
Genes (234): A2M ABCA4 ABCC11 ABCG1 ACKR2 ADAM8 ADAMTS4 ADSS1 AGR3 AK8 ALDH6A1 AP3S2 APOD ARX BCAS1 BEX4 BPIFB1 BRINP3 BST1 BTG2 C4BPB C9orf152 CADM3 CARD9 CARF CATSPERB CCDC160 CCNB1 CCT6B CD248 CDH23 CEACAM5 CEACAM6 CERS6 CHST1 CISH CIT CKAP2L CLCA2 CNDP1 CNR1 CNTNAP1 CNTNAP2 CNTROB COL21A1 COL3A1 COL9A3 CSF2 CSTA CSTF2 CTAG2 CTDNEP1 CXCL1 CXCL8 CYP4B1 DACH1 DDX55 DEGS2 DHX33 DIO1 DNAI3 DNAJC12 DRD4 DSC1 DSG1 DVL2 E2F7 EDA2R EIF4A1 EIF5A ELAPOR1 ESF1 ETV4 FAT2 FBXL13 FBXL22 FGD5 FNDC10 FOXA2 FOXL2NB FOXN1 FRMPD3 FSTL4 FXR2 G0S2 GABBR2 GARIN5A GDF5 GEMIN4 GIPC2 GJB5 GPR12 GPR55 GPRC5C GPX2 GRIK3 GRM4 GSTM1 HEY2 HSD17B1 HSD17B2 HSF2BP HTRA3 IGFBP5 IL23A INPP5D INSYN1 IVL KCNIP1 KCNJ11 KDM5B KLHDC7A KLHL3 KMT2C KRT13 KRT2 KRT4 KRT5 KRT6A LCP1 LDB3 LHX1 LRP12 MIA MMAA MMP1 MMP28 MPV17L MRM3 MUCL1 MXD4 MYBBP1A MYCL MYH11 NCAN NEBL NELL2 NFKBIE NKPD1 NLRP2 NR4A3 NRG4 NUP88 NUPR1 ODAD2 PALMD PAX2 PCDH19 PCDHB4 PCDHB6 PCDHB8 PCP4 PDCD4 PDE4C PEX11G PFAS PFN1 PHACTR3 PHEX PLA2G4E PLAAT2 PLCD4 POU2AF1 POU2F2 PPAT PPEF1 PPFIBP2 PRPF8 PSCA PTPN13 RAPGEFL1 REEP6 RET RGS6 RHCE RHOB RNPEP RORC RPGR RXRG S100A7 S100A7A SASH1 SCO1 SEMA3F SERPINF1 SIRPG SLC15A2 SLC29A3 SLC44A5 SLC7A8 SMPD3 SOX10 SPDEF SPRR3 SPTLC2 SRGAP3 SRMS STKLD1 SULT2B1 SYTL3 TBC1D16 TBX15 TDRD12 TFF3 TIMM21 TM4SF4 TMEM158 TMEM213 TMEM61 TMEM63C TMEM86A TOX3 TRAPPC6A TRPM4 TSC22D3 TSPAN13 TSR1 TTLL1 TTN TXNRD1 UBL3 UGT1A6 UNC5B UPK3B WRAP53 XG YWHAE ZDHHC11 ZNF385A ZNF555 ZNF564 ZNF565 ZNF91

Column: NIHMS1954806-supplement-4.xlsx-hms_cluster_2vs1_de_lfc0_genes-gene_symbol
Genes (130): ADAMTS18 ADRA2C ALOX15B ANO4 APOD ARHGAP4 AZGP1 BHLHE22 BPIFB1 BTNL9 C3orf70 CACNA1H CADM2 CALB2 CAMK2A CAPS CCDC154 CCDC3 CCN4 CDH4 CDO1 CFAP184 CFAP70 CHI3L1 CLCA2 CLUL1 CNTFR CNTN4 COXFA4L2 CSAG1 CTNND2 CXCL11 CXCL14 CYP24A1 CYP4X1 DLK2 DMBT1 DNAAF1 DNAAF11 EGFL6 ELF5 ETV4 FAM228B FLRT3 FNDC1 FOXH1 FOXS1 GABRP GAS7 GHR GINS2 GPR35 H1-2 H4C8 HMX1 HNRNPR HPGD HTR2C HYDIN INPP5K IRAK3 ISLR ITGA11 KCNK12 KLK7 KRT13 KRT15 LHFPL4 LPXN LTF MAGEA12 MS4A7 MUC5B MYOZ1 NAPSA NEB NXPH3 OXTR PCDHB4 PDE1C PEG3 PELI2 PGM5 PLPPR4 PNMT PRELP PROKR2 PSG4 PSG5 PSG8 PTPN22 PXDNL RAPGEFL1 RFLNA RGS6 RNF182 RSPO3 S100A7 SAA1 SAA2 SAA4 SCG5 SCUBE2 SEZ6 SFMBT2 SLC15A1 SLC24A4 SLC26A4 SLC27A6 SMOC1 SPAG17 SPDEF SPOCK2 SPRR1B SPRR3 TCHHL1 TFF3 TLR4 TMEM119 TMEM163 TRIM55 TXNIP UGDH VXN WDR97 WNK4 ZFP41 ZNF251 ZNF514 ZNF727

Column: NIHMS1954806-supplement-7.xlsx-DEG_shPRRX1_Hs578T_28_days-gene
Genes (536): AASS ABCA1 ABCA13 ABCA3 ABCA6 ABCA8 ABCC4 ABCC9 ACD ACER3 ACTA2 ACTG2 ADAM9 ADH1B ADISSP ADM5 AFDN AFF1 AFF4 AHNAK AKAP11 AKAP13 AKR1B1 AKR1C1 AKR1C2 AKT3 ALKBH2 ALPK2 ANGPTL4 ANKFY1 ANTXR1 ANXA10 ARC ARFGEF1 ARFGEF2 ARFGEF3 ARHGEF12 ARID2 ASH1L ASPHD1 ASXL2 ATG2B ATP2B1 ATP5MK ATP6V0D2 ATP8A1 ATRN ATXN1 B3GALNT1 B4GALT6 BAMBI BAZ2B BCKDHB BCL2L11 BDKRB1 BDKRB2 BGN BIRC6 BLTP1 BLVRB BMP6 BMPR2 BPTF BRWD3 C21orf91 C5orf46 CACNA1H CACNG7 CACNG8 CADM1 CBL CBR3 CCDC102B CCL2 CCL26 CCNA1 CD109 CD70 CDC42BPA CDK15 CDK19 CDK6 CDKL5 CDON CDT1 CELSR1 CELSR2 CEMIP2 CEP350 CERS6 CHCHD2 CHD9 CHMP4C CHODL CHRM3 CKS2 CLSTN2 CLU CNOT1 CNTN6 COL12A1 COL15A1 COL8A1 COLEC12 COTL1 COX17 CPD CPLANE1 CRABP2 CRIP2 CRYBG3 CST1 CST7 CTNNA3 CXCL12 CXCL3 CXCL8 CYP2S1 DDT DDX39A DDX6 DENND11 DENND1B DHRS2 DHRS3 DKK1 DMXL1 DMXL2 DNAJC13 DNAJC6 DOCK1 DOCK9 DSC3 DSE DSP DST DUSP5 DYNC1H1 DYNC2H1 EFHD2 EGFR EIF4E3 EIF4EBP2 EMILIN1 EML5 ENPP2 EP300 EPHB6 ERCC6L2 FAM171B FAT1 FAT4 FER FJX1 FMN1 FOXA2 FRYL FST FSTL5 G0S2 GADD45A GADD45B GATA2 GEMIN7 GLI3 GNG5 GNPTAB GNS GOLGB1 GPC4 GPNMB GPR158 GRIK2 GSTM1 H1-2 H2AC6 H2BC12 HBE1 HECTD1 HECTD4 HEG1 HELZ HERC1 HERC2 HMBOX1 HMCN1 HMGA1 HMOX1 HSD17B11 HSPA2 HTT HUWE1 ICE1 ID1 IER3 IGF2 IGF2BP3 IGF2R IGFBP3 IGSF3 IL16 IL17RD IL1B IL32 IL33 INO80C IRX3 ITGB8 JMJD1C JPH4 JPT1 KAT6A KIAA0040 KIAA0232 KIAA1549 KIAA1671 KIDINS220 KIF1B KIF3B KLF12 KLF8 KMT2A KMT2C KMT2D KRT14 KRT15 KRT18 KRTAP19-5 KRTAP20-2 LAMA2 LBH LINGO1 LMLN LMO2 LNPEP LONRF2 LPCAT4 LRBA LRP1 LRP6 LRRC20 LRRC32 LRRTM3 LXN LYST MACF1 MAN1A2 MAP1LC3A MAP2K6 MAP3K2 MBD5 MBTPS2 MDN1 MED13 MEGF10 MFSD6 MGA MGP MLLT3 MPV17L2 MRPS34 MRTFB MSC MT2A MTUS1 MYCBP2 MYO1D MYO5A MYO9A MZT2B NAALADL2 NBAS NBEA NBEAL1 NBPF1 NCAM1 NCOA2 NDUFA7 NDUFB9 NF1 NFAT5 NFKB2 NIN NIPBL NME1 NOMO2 NOTCH2 NPM3 NR2C2 NRGN NSD1 NSD3 NTM NTMT1 NUAK2 OLFML2B OSGIN1 PAG1 PAGE1 PALM3 PAN3 PARD3B PARP14 PATJ PBRM1 PCDH15 PCDHB8 PCDHGA4 PCDHGB3 PCDHGB7 PCK1 PCLO PCM1 PCNX1 PCOLCE PCOLCE2 PCYOX1 PDE10A PDGFRA PDLIM1 PDLIM4 PDPR PEAK1 PFDN2 PGR PHF3 PHLDA2 PHOSPHO1 PIEZO2 PIK3R1 PIKFYVE PKMYT1 PLA1A PLA2G4C PLAT PLCB4 PLCH2 PLCXD3 PLEKHH1 PLXNA4 PNMA5 POFUT3 POLR1G POLR2I POMK POP7 POSTN PPARA PPIH PPM1L PRICKLE2 PRKCA PRKDC PROCR PROS1 PRRX1 PRRX2 PTAR1 PTGER2 PTGES PTGFRN PTHLH PTPN13 PTPRG PTPRJ PTPRK PTPRM PTRH2 PTTG1 PTX3 QSER1 RAB11FIP1 RAB27B RALGAPA2 RANBP2 RAPGEF2 RASA1 REV3L RFX7 RGS19 RIMS3 RNASEH2A RND1 RNF126 RNF213 RPL22L1 RPL27 RPL35 RPL39 RPL39L RPS19 RPS21 RPS28 RRAGD RUNX2 RXFP1 SAMD9L SCAF11 SCARA3 SCARF2 SCG5 SCUBE3 SDF2L1 SECISBP2L SEL1L SEMA5A SERINC5 SERPIND1 SETBP1 SETD2 SETD7 SETX SF3A2 SIGMAR1 SLC17A9 SLC22A23 SLC25A36 SLC26A2 SLC28A3 SLC35F3 SLC37A2 SLC7A8 SMCR8 SMG1 SNRPA SNRPF SNTB1 SORT1 SOX6 SPC24 SPEN SPOCD1 SRM SSH1 ST3GAL5 ST8SIA4 STARD9 STK26 SUCNR1 SVEP1 SYNE1 SYNE2 TAF1 TAGLN TANC2 TAOK1 TBCEL TBX2 TCIM TCP11L2 TDO2 TEDC1 TEDC2 TENM2 TENM3 TENM4 TET2 TET3 TFAP2D TGFBR1 TGM2 THBS1 TIMP1 TIPARP TMEM158 TMEM178B TMEM255B TMEM54 TMEM59L TMEM63C TMOD2 TNFAIP3 TNFRSF11B TNFRSF12A TNFSF9 TNKS TNRC6B TOX TRAF1 TRAM2 TRIP12 TRPS1 TRRAP TSLP TTBK2 TUBA1C TUBB4A TUBB4B TWF2 TXNDC16 TXNIP U2AF1 UBE2C UBN2 UBR1 UBR3 UBR4 UBR5 UGT8 UNC5B UNC5C UQCC2 UQCR10 USF3 USP24 USP34 USP9X UTRN VCAM1 VPS13A VPS13B VPS13C VPS13D VPS39 VPS41 VPS8 WDFY3 WDR17 WDR74 WNK1 XRN1 ZBED6 ZDHHC20 ZFHX3 ZFYVE9 ZHX2 ZKSCAN1 ZKSCAN8 ZNF106 ZNF12 ZNF322 ZNF503 ZNF521 ZNF608 ZNF652 ZNF81

Column: NIHMS1954806-supplement-7.xlsx-DEG_shPRRX1_Hs578T_56_days-gene
Genes (357): ABCA6 ABCC3 ABCG2 ABL2 ABTB1 ACAD11 ADAMTS14 ADAMTS5 ADAMTSL1 ADH1B AKAP12 AKR1C1 AKR1C2 AKR1C3 ALDH1A3 ALPK1 ALYREF ANK3 ARHGAP11A ARID1A ARMCX2 ASIC1 ASS1 ATAD2 ATAD5 ATF5 ATP2A3 B9D1 BCLAF1 BDKRB2 BGN BMF BMP6 BMPER BRI3BP BRIP1 BRPF3 BST2 C1R C1RL C21orf91 C6 C7 CA11 CA12 CA8 CABLES1 CACNA2D3 CAMKK1 CAV2 CCAR1 CCN4 CCNE2 CD70 CDC25A CDC6 CDCA5 CDH12 CDK18 CDK6 CELF2 CENPO CFB CFH CFI CHAF1A CHL1 CHML CLCA2 CLCN4 CLN6 CLSPN CLSTN3 CMBL COL14A1 COL1A2 COL3A1 COL4A5 COL4A6 COL6A2 COL8A1 COLEC12 CPA4 CPE CREBBP CRIP2 CRLF1 CSGALNACT1 CTBS CTNNA3 CXCL12 CYSLTR1 CYTH1 DBP DCN DEPP1 DGCR8 DHCR24 DHX9 DKK1 DKK3 DLG4 DNMT1 DOK5 DTL DUSP4 DYNLT1 E2F1 E2F2 EEF1A2 EFEMP1 EIF4A2 EIF4G1 EMILIN1 EML2 EP300 EPS8L2 ESCO2 EXO1 FAM111A FAM111B FAM114A1 FAM13B FBXO32 FBXO36 FEN1 FGD4 FMN1 FNIP1 FNIP2 FOSL1 FOXRED2 FRMD4A FSTL5 FUS GAA GINS2 GINS3 GLT8D2 GLUL GNL3L GPD1L GPR155 GSTA4 GSTM3 HAS2 HCFC1 HELLS HIPK2 HNRNPM HOXB9 HSPA4L HTRA1 IFITM1 IFITM2 IGF2BP3 IGFBP3 IGFBP7 IGFN1 INO80D ITGA10 KCNAB2 KCNE4 KDELR3 KLHL21 KMT2D KRT8 KRTAP20-2 LAMA4 LANCL2 LCP1 LDB2 LOXL1 LPCAT4 LRRC4C LRRC58 LSAMP LSP1 LUM LXN MACROD1 MAGED2 MCM10 MCM2 MCM3 MCM4 MDC1 MGP MILR1 MKI67 MLF1 MN1 MPI MRC2 MT-ATP8 MT-CO3 MT-ND5 MT1X MTCL2 MXI1 N4BP2L1 NAV2 NCR3LG1 NDC1 NDRG1 NEMP1 NEXN NNMT NOTCH2 NOTCH3 NUP188 PABIR2 PAG1 PALM PAM PAPPA PAQR5 PBRM1 PCDH15 PCNT PCOLCE PDGFRA PER1 PFAS PGGHG PHEX PKMYT1 PLAT PLAU PLCXD3 PLD3 PLEKHA2 PLIN4 PLXNA4 POLA1 POLD4 POLE POLQ POLR1A POLR2A PPIF PROCR PRRX1 PRRX2 PTBP1 PTGFR PTP4A3 PTPRH PTX3 PURB QPRT RAD54L RARRES2 RBL1 RBM14 RBM3 RELB RFWD3 RGS5 RIMS1 RRAS RRM2 RTN4RL1 S100A4 SAMD11 SCG2 SCN3A SCP2 SCUBE3 SDHAF4 SEMA4B SEMA4G SEMA6B SERPINB8 SF3B4 SFMBT1 SFPQ SFRP1 SGIP1 SHISAL1 SIAE SIK1 SKA1 SKA3 SLC25A13 SLC28A3 SLC30A1 SLC33A2 SLC36A1 SLC39A10 SLC39A11 SLC7A6 SLFN5 SLITRK6 SNTB1 SOAT1 SRCAP SREBF1 SRPX SRPX2 SRRT SRSF2 ST6GAL1 STC2 STK17A STN1 STX3 SUCNR1 SULF1 SULF2 SUPT6H SYNM SYT13 SYT7 TCIM TCP11L2 TDO2 TET3 TFAP2A TFAP2D TFRC TGFB3 TGFBI THBS1 TLE2 TMEM158 TMEM42 TMEM59L TMEM97 TMPO TNFAIP6 TPBG TPD52L1 TRAF1 TRAM2 TRIP10 TRPM4 TSPAN31 TUBA1A UAP1L1 UNC5C USP1 UTP20 VAV3 VCAM1 VEPH1 VSNL1 WDR76 YIF1A YLPM1 ZBTB38 ZC3H6 ZC3HAV1 ZFHX3 ZFP90 ZNF367 ZWINT

Column: NIHMS1954806-supplement-7.xlsx-DEG_shPRRX1_TTC642_5_days-gene
Genes (389): ABCB9 ABCC3 ABHD8 ACO1 ACP2 ADAMTSL4 ADGRG1 ADM ADM2 AFG2A AGO1 AGPAT2 AGPAT4 AHDC1 AIM2 AIP ALDH9A1 AMD1 ANAPC1 AP4E1 APLP1 ARF3 ARF5 ARFGAP2 ARL13B ARL4C ARL6IP4 ARPC1A ARPC2 ARRDC1 ARSI ASAP3 ATAD3B ATG2A ATP13A2 ATP1A1 AVPI1 BAIAP2L1 BIN1 BLZF1 BMP5 BRCA1 C14orf132 CADM4 CALCA CALM3 CALR CAPN5 CAPNS1 CCDC77 CCDC86 CCL5 CCNG1 CD276 CD63 CD82 CDK20 CDKN1C CDS2 CELF4 CEMIP2 CENPT CEP43 CEP55 CGAS CHCHD10 CHEK2 CHMP2A CHN1 CIRBP CKS2 CLIP1 CLIP2 CLIP3 CLU CNOT10 CNOT12 COA6 COL4A5 COL6A2 COPG1 COQ8B CORO2A COX8A CPT1C CPZ CRLF1 CRTAP CRYAA CSMD1 CTNNBIP1 CTNND1 CTSB CTSO CUL7 CYP26B1 DAB2IP DCTPP1 DGKE DHX33 DKC1 DNAJC6 DUSP4 DUSP8 ECI2 EEF1E1 EFNB3 EGR1 EGR2 EGR3 EIF4EBP2 ELFN1 EMP3 ENO3 ENTR1 EPHB2 EPYC ERFE ERRFI1 ETHE1 EVI5L FADS1 FADS2 FAM20C FAM241A FASN FBN1 FBXO10 FEN1 FGF19 FIG4 FKBP10 FLVCR1 FSTL1 FTL GABRD GALNT16 GALNT2 GATD1 GBA1 GCHFR GCLM GGT7 GLS GNA12 GNAI2 GNG7 GNPDA1 GPCPD1 GPD1L GPR132 GPX3 H2AC6 H2BC11 H4C8 HERC5 HES6 HGSNAT HLA-A HMGN2 HMOX1 HNRNPA1 ICAM1 ICE2 IDO1 IFIT1 IFIT2 IFIT3 IFT88 IGF2 IGFBP6 IGFN1 IGSF8 IL18R1 IL20RB IL21R IL23A INTU IP6K3 ITGA5 ITM2C ITPRIPL2 JUP KAT2B KBTBD8 KCNK9 KCTD20 KDELR3 KIAA0319L KIAA1191 KLC3 KLF4 KLHDC7B KNSTRN KREMEN1 KRT81 L3MBTL3 LAMA5 LASP1 LEPROTL1 LGALS1 LHPP LHX3 LIMS1 LIN54 LLGL1 LMX1B LOXL3 LOXL4 LTA4H LTBP4 LYRM7 MAGED1 MAP4 MCF2L MCTP1 MEIS3 MEX3A MFAP4 MFGE8 MFHAS1 MICALL1 MMP11 MRC2 MSRB2 MT-ND6 MTHFD1L MTHFD2 MXD1 MYBBP1A MYH10 MYL9 NCEH1 NCR3LG1 NDUFA3 NELL1 NHSL3 NIPAL3 NIT2 NOLC1 NPEPPS NPFFR2 NPTX1 NQO1 NRBP1 NSG1 NUTF2 OASL OLFML3 ORMDL3 OSGIN1 OST4 P4HA1 PACSIN2 PAIP1 PAPPA PAPSS1 PAQR5 PARP1 PCK2 PDE4A PDIA4 PDIA5 PDS5A PEG10 PHF13 PHLPP2 PIERCE2 PIGS PLCD1 PLD3 PLEKHG1 PM20D2 POLR2A PPDPF PPIB PPIC PPP1R13B PPP6R1 PRCP PRELID3A PRKACA PRMT5 PRRX1 PSKH1 PSMD7 PTCH1 PTMA PTPA PTPRF PTPRU PXDC1 PXDN PYGO1 RAB4B RAB5B RABAC1 RETSAT RFC3 RGL3 RGS16 RIMS3 RNF4 RPF2 RPL41 RRP1B RSAD2 RUVBL1 S100P SACS SALL2 SCAP SCD SCEL SCRG1 SELENOW SEMA3F SEMA4F SERPING1 SERTAD2 SGPL1 SHFL SIGMAR1 SKIL SLC16A10 SLC16A2 SLC17A7 SLC22A16 SLC22A17 SLC27A1 SLC2A4RG SLC30A1 SLC6A15 SMAD9 SMC2 SNX22 SPATA20 SPDYC SPPL3 SQSTM1 SSR2 STRADB STX10 STX4 SUN2 SYNE3 SYS1 TAF10 TCAF1 TCOF1 TEAD1 TFRC TIFA TIMP3 TMEM123 TMEM214 TMEM221 TNFRSF19 TNNT1 TNS1 TP53I11 TP53I3 TPM1 TPX2 TRAPPC1 TRIM25 TRMT1 TRPM7 TXN TYMP UBE2H UBE2M UQCRFS1 VDR VSIR VTI1A VWA5A WBP1 WBP1L WDR35 WRN ZBTB35 ZBTB46 ZCCHC12 ZCCHC24 ZDHHC21 ZNF239 ZNF354A ZWILCH

Column: NIHMS1954806-supplement-7.xlsx-DEG_shPRRX1_TTC642_28_days-gene
Genes (72): ADM AIG1 ANPEP APOL1 APOL6 ARL13B CACNG7 CALCB CAPG CCL5 CCN1 CD70 CD80 CD82 CNTNAP2 COL5A1 COMP CPNE5 CSPG5 CXCL1 DDX60 DDX60L DIRAS3 DMD DUSP4 EGR1 EPAS1 EPHB2 FIBIN FLRT2 FRMD5 GLIPR1 GPX3 HTATIP2 IFI6 IGF2 IL1R1 KLF13 KRR1 KRT81 LIN28A MAOA MECOM MFGE8 NAV2 NECTIN3 NKD2 NPAS1 NT5E NTSR1 OAS2 OSTN PDP1 PLAT POPDC2 PRDM1 PRRX1 PXDC1 PXDN RCAN1 SAMD9 SERPINB9 SERPINE2 SLITRK5 SP9 SYT7 TFPI2 TMEM158 TNFRSF1B TRIML2 VSIR ZNF503

Column: NIHMS1954806-supplement-7.xlsx-DEG_shPRRX1_TTC642_56_days-gene
Genes (224): ACACB ACTA2 ADAMTS1 AGTR1 AIG1 ALPK1 AMOTL2 ANGPTL4 AP3M1 APBA2 APC APOL1 ARL6 ATP11C ATP6V1B2 BBLN BEST1 C12orf57 C19orf53 C1R C1RL C8orf48 C8orf58 CALCB CAPS2 CAPZA2 CAVIN1 CCL5 CCN1 CDC37 CDC42EP5 CDKN2A CIAO2B CIB1 CITED4 CLASP2 CLCF1 COL28A1 COTL1 CRABP1 CREB5 CRIM1 CYP26A1 DDAH1 DDX60 DDX60L DMD DMXL2 DOCK11 DPP4 DRAP1 DSEL DUSP5 ECM1 EDF1 EDNRA EFHD2 EIF2AK3 ELOB EPB41L4B ERFE FAM13C FAT1 FIBIN FMNL2 FNIP1 FOSL1 FOSL2 FXYD5 GABARAPL1 GALC GAP43 GAS2 GATA3 GBP1 GLI2 GNA13 GNG5 GPC3 GPX1 GPX3 HAND2 HAPLN3 HCN1 HEG1 HES6 HIP1R HIPK2 HLA-A HLA-B HLA-C HTATIP2 IER3 IFITM2 IFITM3 IL18R1 IL1RAP INAFM1 IRF1 ISG15 ITIH5 JUN KCNG1 KCNK3 KLHL11 KRR1 KRT80 LARP6 LGR5 LMO4 MAFK MAP1A MIF MIPEP MLLT10 MOSPD2 MRPL17 MRPL41 MX1 MXD1 MYL9 MYO1E MYO6 MZT2B NDUFA7 NDUFB1 NDUFS5 NID1 NR0B1 NUP210 NUPR1 OASL OST4 PALLD PCDH1 PDE10A PDLIM2 PER3 PFDN2 PFDN6 PLEKHG1 PODNL1 POLR2F POLR2J PPP1R9A PRAF2 PRDM1 PRKAG2 PRR11 PRRX1 PTPN13 PTPRJ PXDC1 PXDN RBPMS2 RHOC RNF181 RNF182 ROMO1 RPL35 RPL36 RPL37 RPLP1 RPLP2 RPS16 RPS19 RPS21 RRAS S100A10 S100A11 SAMD4A SAMD5 SAMD9 SCAND1 SDC1 SGCG SGK3 SLC17A5 SLIRP SP140L SP9 STC2 STING1 SULF2 TAF10 TAFA3 TAGLN TBC1D19 TCF7L1 TEX15 TGFBI TGM2 THY1 TIFA TIMP1 TIMP3 TLE2 TMA7 TMEM150C TMEM184C TMEM54 TMSB10 TNFRSF12A TNFRSF19 TNFRSF1B TP53I11 TPM2 TRIB2 TTLL7 TWIST2 UAP1 UBE2L6 UBL5 UQCRQ UTY VSIR WASHC2A WFIKKN1 WNT2B WNT5B XAF1 ZIC2 ZNF33B ZNF503
